Paper: PMC3330748
Gene lists read by software from the paper's tables and supplementary files (Rummagene). Names were converted to human gene symbols, whatever the organism studied; row order is not kept.

Column: v1.xml-Table_2-Reported_gene
Genes (21): BAK1, CATSPER4, CCR6, CLPTM1L, CRP, CTDSPL, DLEU7, HLA-C, HLA-DPB1, HLA-DRB1, IRGM, KCNAB1, KIF1B, LITAF, MC1R, NDRG4, NEGR1, NOS1AP, RAB40C, SGCD, WDR12
